Paper: PMC8052367
Gene lists read by software from the paper's tables and supplementary files (Rummagene). Names were converted to human gene symbols, whatever the organism studied; row order is not kept.

Column: 41467_2021_22341_MOESM8_ESM.xlsx-Supplementary_Fig_1a-Unnamed_0; 41467_2021_22341_MOESM8_ESM.xlsx-Supplementary_Fig_1b-Unnamed_0; 41467_2021_22341_MOESM8_ESM.xlsx-Supplementary_Fig_1c-Unnamed_0; 41467_2021_22341_MOESM8_ESM.xlsx-Supplementary_Fig_1d-Unnamed_0; 41467_2021_22341_MOESM8_ESM.xlsx-Supplementary_Fig_1e-Unnamed_0; and 1 more
Genes (5): EXOSC6, EXOSC9, EXOSC2, EXOSC8, EXOSC10
